Gene lists read by software from the paper's tables and supplementary files (Rummagene). Names were converted to human gene symbols, whatever the organism studied; row order is not kept.

Genes (5): SLC6A1, DVL1, CNOT1, ATF2, VPS52
Column: pgen.1011904.s014.xlsx-2f-Unnamed_3; pgen.1011904.s014.xlsx-4c_d-Unnamed_3; pgen.1011904.s014.xlsx-S6c-Unnamed_3

Paper: PMC12622785
